Source: Rummagene, which extracts columns of genes from supplementary tables. Genes are given as human symbols even where the study used another organism, and not in the table's order.

Genes (22): SLC23A2 PNKD MCOLN1 NKAIN3 LRRC8A TMEM208 CALHM2 TM7SF2 ANO7 SLC37A2 TMEM223 PIEZO2 TMC5 TSPAN32 GABRD SLC46A1 TMEM169 PIEZO1 AQP7 MARVELD2 NINJ1 MCTP1
Column: 41586_2025_9222_MOESM4_ESM.xlsx-Final_Candidates-Used_in_final_comfirmation_screen

Paper: PMC12210241
